Paper: PMC11652351
Source: Rummagene, which extracts columns of genes from supplementary tables. Genes are given as human symbols even where the study used another organism, and not in the table's order.

Column: DataSheet1.docx-0-Gene
Genes (63): TNFRSF10B SLC35F2 OSBPL3 NAT8 CES4A TTC39A SDCBP2 SERPINE2 HAO2 CPXM1 CIDEA SPRR1A SACK1A PSRC1 COL3A1 CIDEC ACSL6 STAP1 MMP12 CYP1A2 CX3CR1 SLC39A5 CADM4 CYP7B1 LGALS3 MMP13 LCN2 TIMP1 CCDC120 RGS16 CXCL13 APOA4 EPHB2 CYP26A1 AQP7 KRT20 FGF21 CBR3 ITGAX SERPINE1 GRM8 GPNMB C8B CDKN1A ANXA2 LY6D GPRC5B CLEC4E GDF15 PLS1 S100A11 COL1A1 RAD51B COL1A2 SLC13A2 IL1RN UBD TREM2 FABP4 RBM24 THEMIS MAB21L3 EGR2
